Paper: PMC8571373
Gene lists read by software from the paper's tables and supplementary files (Rummagene). Names were converted to human gene symbols, whatever the organism studied; row order is not kept.

Column: 41419_2021_4329_MOESM1_ESM.docx-2-Gene
Caption: Human HCC cell lines, PLC/PRF/5, QGY-770**1**  Supplementary
Genes (7): BAK1, BBC3, EGFR, IL18, MCL1, NANOG, POU5F1
